Source: Rummagene, which extracts columns of genes from supplementary tables. Genes are given as human symbols even where the study used another organism, and not in the table's order.

Genes (9): APOL1 CFH COL4A3 COQ2 COQ6 CRB2 CUBN NPHS1 TTC21B
Column: CMJ-131-2666.nxml--Gene
Caption: of the potential disease-causing variants that were identified above were confirmed by Sanger sequencing [**Table 2**]  Results of Sanger sequencing*NPHS1APOL1COQ2COL4A3COQ6CRB2CUBNCFHTTC21B

Paper: PMC6247592
